Paper: PMC12577770
Gene lists read by software from the paper's tables and supplementary files (Rummagene). Names were converted to human gene symbols, whatever the organism studied; row order is not kept.

Column: iovs-66-13-52.nxml-Table_1-Gene
Genes (37): ADGRG6, EPCAM, S1PR1, KCTD12, WNT5A, SACK1E, ACTN1, ARHGAP10, TFRC, EFNB2, SLC16A1, QRFP, PVR, MSMB, GNAL, FABP2, MPPED1, SOWAHB, FOXE1, ASB9, POPDC3, CCK, TLR2, KLHDC7A, ENDOU, PIK3CG, KATNAL2, PHLDA1, GRID1, PCDH19, KBTBD11, NGEF, SYNDIG1L, H4C9, CHST2, VWC2, ALCAM

Column: iovs-66-13-52_s001.pdf-1-Gene
Genes (6): MSMB, TFRC, RPL4, LDHA, UBC, TLR2

Column: iovs-66-13-52_s001.pdf-8-Gene_ID; iovs-66-13-52_s001.pdf-8-Gene_name
Genes (22): GRID1, ARHGAP10, SACK1E, MPPED1, CHST2, ENDOU, H4C9, ALCAM, EPCAM, FABP2, KLHDC7A, KCTD12, GNAL, SLC16A1, TFRC, PIK3CG, PVR, PCDH19, POPDC3, SOWAHB, PHLDA1, WNT5A

Column: iovs-66-13-52_s001.pdf-9-ENSG00000112414; iovs-66-13-52_s001.pdf-9-ADGRG6
Genes (17): ASB9, VWC2, KBTBD11, SACK1E, KATNAL2, GNAL, FOXE1, KLHDC7A, S1PR1, TLR2, NGEF, ACTN1, EFNB2, QRFP, CCK, SYNDIG1L, MSMB

Column: iovs-66-13-52_s001.pdf-10-Unnamed_2
Genes (15): TMEM217, ALDH3A1, LAMB1, BTN2A2, KRT12, BPIFA2, FFAR3, ACTB, GOLGA4, FAR2, HSPB1, RELN, HELLS, KRT3, MTERF4

Column: iovs-66-13-52_s001.pdf-11-ANK2
Genes (9): TBC1D4, PPIA, S100A6, GAPVD1, FLRT1, CORIN, TRIM23, SHROOM2, RTCA
